Paper: PMC4965793
Source: Rummagene, which extracts columns of genes from supplementary tables. Genes are given as human symbols even where the study used another organism, and not in the table's order.

Column: srep30672.nxml--Genes
Caption: queried against OUgene, and 18 of them have been reported related to prostate cancer394041424344454647484950515253545556 (**Table 4**)  The 67 cancer related genes out of the Top200 selected by MIC(X1; X2; Y) in the Prostate datasetABCB1, AMACR, CAV1, CCND1, CSF2, DPT, E2F3, ETV4, GOT2, GREB1, HBP1, HCLS1, HMGA1, PAX2, SFRP1, SOX9, TRAF4, ZNF143ABCA4, CASC3, CD81, COMP, MAP1LC3B, PPP3CA, SLN, TFAP2C, TRODSC2, EDG4, FBLN1, GALNT3, KRT10, NDNCTSE, DNAJA1, LY6ENR2F6, TERF2, TPP1PCBP2, RAF1COL6A1, CYP2A13PPP2R5CPPP6CAGXTDIO2DYRK2FGFBP1PROP1PITX3RFPCDKN1CVAV1JAG1PHGDHHYAL1NCAM1PPP2R2AGATA2THBS2WNT5ATGM2GSTP1BAI1PTP4A3TGFBR3
Genes (23): ADGRB1, AGXT, CDKN1C, DIO2, DYRK2, FGFBP1, GATA2, GSTP1, HYAL1, JAG1, NCAM1, PHGDH, PITX3, PPP2R2A, PPP2R5C, PPP6C, PROP1, PTP4A3, TGFBR3, TGM2, THBS2, VAV1, WNT5A
